Paper: PMC4948899
Source: Rummagene, which extracts columns of genes from supplementary tables. Genes are given as human symbols even where the study used another organism, and not in the table's order.

Column: apps.1600015.nxml--Locus; apps.1600015.nxml--Unnamed_0
Caption: at each locus were tested through GENEPOP 4.0.7 (Rousset, 2008) and are presented in **Table 2**  Estimated population genetic parameters (per nSSR locus) in three populations of Primula sikkimensis and cross-amplification in two related species.aXZCY (N = 18)LocusS1S3S4S5S9S12S13S14S15S16S17S18S21S22S23S24S29Mean
Genes (11): RPS24 RPS15 RPS5 RPS18 RPS29 RPS23 RPS16 RPS17 RPS21 PSMD1 RPS13
